Paper: PMC11318359
Source: Rummagene, which extracts columns of genes from supplementary tables. Genes are given as human symbols even where the study used another organism, and not in the table's order.

Column: tvst-13-8-18.nxml-Table_2-Unnamed_0
Genes (8): IL13 IL17A IL2 IL4 IL5 IL10 IL15 IL6

Column: tvst-13-8-18.nxml-Table_3-Unnamed_0
Genes (6): CCL2 CCL1 CXCL10 CCL17 CCL5 CCL8
